Paper: PMC10042171
Source: Rummagene, which extracts columns of genes from supplementary tables. Genes are given as human symbols even where the study used another organism, and not in the table's order.

Column: dddt-17-887.nxml--Target
Caption: target components can be well binding. The results of binding affinity are shown in **Table 2**  Molecular Docking Results of Top 10 Targets and Corresponding Active Components. The Binding Affinity Arrayed from High to LowPTENSRCHIF1ASTAT3TP53MTORMYCJUNCASP3
Genes (9): CASP3, HIF1A, JUN, MTOR, MYC, PTEN, SRC, STAT3, TP53
